Paper: PMC8860916
Source: Rummagene, which extracts columns of genes from supplementary tables. Genes are given as human symbols even where the study used another organism, and not in the table's order.

Column: mmc2.xlsx-CPF_ToxCast_Table_1-Unnamed_7
Caption: Supplementary data 2
Genes (75): ABCC2, ACLY, AFP, AHR, AR, BCHE, BID, CCL2, CCL26, CD38, CD40, CD69, COL3A1, CSF1, CXCL10, CXCL8, CYP1A1, CYP1A2, CYP2B6, CYP2C19, CYP2E1, CYP3A4, CYP3A7, CYP7A1, DDIT3, DUSP3, E2F1, ESR1, ESR2, ETS1, FABP1, FASN, FOS, GADD45A, GATA1, GLI1, GSTA2, H2AX, HIF1A, HLA-DRA, HMGCS2, IL6R, IRF1, JUN, KCNK1, LDLR, MMP1, MTF1, NFE2L2, NFIA, NR1H3, NR1H4, NR1I2, NR1I3, NR3C1, NRF1, PGR, PLAUR, POU2F1, PPARG, RXRA, RXRB, SELE, SELP, SERPINE1, SLC5A5, SLCO1B1, SMAD1, SP1, SREBF1, THBD, UGT1A1, VCAM1, VDR, XBP1

Column: mmc2.xlsx-CPFO_ToxCast_Table_2-Unnamed_6
Caption: Supplementary data 2
Genes (104): ABCB1, ABCB11, ABCC2, ABCC3, ACHE, ACLY, ACOX1, ADK, AFP, APOA5, AR, ATF6, BCHE, BCL2, BCL2L11, CASP3, CAT, CCL2, CCL26, CCND1, CD38, CD40, CD69, COL3A1, CSF1, CXCL10, CXCL8, CYP19A1, CYP1A1, CYP1A2, CYP24A1, CYP2B6, CYP2C18, CYP2C19, CYP2C8, CYP2C9, CYP2E1, CYP3A4, CYP3A7, CYP4A11, CYP4A22, CYP7A1, DRD1, EGF, EGR1, ELANE, ESR1, ESR2, FABP1, FASN, FMO3, FOXO3, GADD45G, GCLC, GSTA2, GSTM3, HIF1A, HLA-DRA, HMGCS2, HRH1, HSF1, HSPA1A, IL1A, IL6R, LIPC, LPL, MMP3, MMP9, MTF1, MYC, NFE2L2, NR1H4, NR1I2, NR1I3, NR3C1, PDE4A, PEG10, PGR, PLAU, PLAUR, POU2F1, PPARA, PPARD, PPARG, PTEN, PTPA, RORC, RXRA, SELP, SERPINE1, SLC22A1, SLCO1B1, SREBF1, SULT2A1, TCF7, THBD, THRSP, TIMP2, TP53, TSPO, UGT1A1, VCAM1, VDR, XBP1

Column: mmc2.xlsx-THC_ToxCast_Table_3-Unnamed_6
Caption: Supplementary data 2
Genes (6): AHR, AR, CYP19A1, ESR1, NR3C1, TP53
